Gene lists read by software from the paper's tables and supplementary files (Rummagene). Names were converted to human gene symbols, whatever the organism studied; row order is not kept.

Genes (5): CCR7 CD4 CD8A FAS LAMP1
Column: pone.0188055.s010.docx-0-Memory_phenotypea
Caption: [26–28], with additional information provided in Supplementary Materials and Methods (S7 and S8 Figs, **S2 Table**)  Antibodies used for phenotyping T and NK cells.(DOCX)  Click here for additional data file

Paper: PMC5690673
